Paper: PMC6156278
Gene lists read by software from the paper's tables and supplementary files (Rummagene). Names were converted to human gene symbols, whatever the organism studied; row order is not kept.

Column: Table_3.DOCX-0-Gene
Caption: Supplementary Table **3**  Click here for additional data file
Genes (44): OPRK1, GABRA5, RET, TH, TRPV1, RELN, DRD2, IL10, DRD4, CACNG2, TRPM8, DLG4, GDNF, CSF1, ADCY1, HLA-DQB1, OXT, TRPV4, PLCB1, OPRD1, PTPRZ1, HCN2, RUNX1, BDNF, OPRM1, FYN, HLA-DRB1, SLC6A4, GPR132, P2RX7, ABHD16A, PRNP, HRH3, NF1, ABHD12, LTB4R2, GFRA1, CHRNB2, COMT, SCN9A, SOD2, TSPO, GRIN1, GRM5

Column: Table_2.DOCX-0-Gene
Caption: Supplementary Table **2**  Click here for additional data file
Genes (76): NGF, TSPO, FYN, NF1, EGR1, GRIN1, TRPV4, CNR1, HLA-DQB1, KIT, IL1R2, FAAH, HTR2A, COMT, GCH1, ABHD12, GABRA5, SOD2, S100B, CHRNB2, KCNS1, PRNP, TLR4, PLCB1, IL10, LTB4R, GDNF, HTR1A, TNF, HRH3, HCN2, CACNG2, OPRK1, SLC6A4, RUNX1, TRPV1, GRIN2A, RELN, ADRB2, OPRD1, ABHD6, RET, IL6, DRD3, SCN9A, DLG4, HLA-DRB1, NTRK1, PTPRZ1, IL1B, DRD4, P2RX7, IL4, ABHD16A, GALR2, BDNF, PTN, ADCY1, TRPA1, CDK5, DRD2, LTB4R2, GFRA1, CSF1, DRD1, GRM5, GRIN2B, TRPM8, GPR132, ESR1, FOS, NTF4, OPRM1, PRKCG, TH, OXT

Column: fphar-09-01008.nxml--Gene_symbol
Caption: Table **4**  Summary of variants in genes included in the proposed NGS panel of persisting pain, that have been implicated in a pharmacogenetic context to modulate the effects of drugs administered for the treatment of pain or as disease modifying therapeutics in painful diseaseCOMTDRD2DRD4OPRM1OPRK1BDNFHTR2ATRPV1IL6ESR1FAAHTLR4TNF
Genes (77): TNF, TLR4, CACNG2, SCN9A, GRM5, KCNS1, GABRA5, PRKCG, CDK5, GFRA1, GALR2, EGR1, HCN2, TRPV1, BDNF, HRH3, GRIN2B, GRIN1, NTF4, OPRD1, TSPO, GDNF, NTRK1, CNR1, DRD3, ADRB2, NGF, ABHD12, RET, GRIN2A, RELN, PRNP, S100B, IL10, FAAH, ESR1, LTB4R, OPRM1, TRPA1, RUNX1, HLA-DRB1, LTB4R2, SLC6A4, PTPRZ1, SOD2, IL4, DRD2, GPR132, KIT, TH, IL1R2, TRPV4, HTR2A, GCH1, ADCY1, ABHD6, NF1, PLCB1, CHRNB2, CSF1, IL1B, DRD4, COMT, PTN, OXT, P2RX7, FOS, FKBP5, IL6, FYN, DRD1, DLG4, OPRK1, TRPM8, ABHD16A, HTR1A, HLA-DQB1

Column: fphar-09-01008.nxml--Gene
Genes (13): DRD2, OPRM1, ESR1, IL6, OPRK1, TRPV1, HTR2A, TLR4, TNF, COMT, FAAH, BDNF, DRD4
